Source: Rummagene, which extracts columns of genes from supplementary tables. Genes are given as human symbols even where the study used another organism, and not in the table's order.

Genes (131): ACVR1, ADAMTS7, AKAP17A, AMTN, ANKRD24, ASCC3, C11orf42, C8G, CABP2, CATSPER2, CD163L1, CDK15, CDKN2AIP, CDON, CFAP65, CNBP, CNN1, CRIM1, CTH, CYP2F1, CYP4A11, DDRGK1, DNAI3, DRD5, DYNLT3, ENO3, ENTREP2, ERVW-1, EXO1, EXOC3L4, FASTKD3, FLG, FRG2B, GABRA6, GPRIN2, H3-3A, H3C2, H3C3, HLA-B, HRNR, HSD11B1L, IFIH1, IFNL3, IQCF3, JCHAIN, KCNU1, KEAP1, KMT2C, KRT4, KRTAP4-5, LCE4A, LCP2, LILRA3, LILRB1, LILRB3, LMOD2, MAGEB3, MAML2, MAP2K3, MAX, MDGA2, MDN1, MORC1, MUC22, MUC5B, MUC6, MYC, NCR1, NICOL1, NIPAL1, NLRC4, NOD2, NT5C3A, NUGGC, OR1I1, OR2B2, OR2T5, OR52B4, OSBPL7, OTOP1, PCDHB3, PCDHB5, PCMT1, PGBD2, PGK2, PIK3CA, PIWIL2, PKD2L2, PRB1, PRG4, PRKG2, PRPF8, PRR21, PRSS1, PRSS8, PTAR1, PTOV1, PUM1, RALGAPA1, REPS1, RETSAT, RTL3, SHROOM4, SIRPB1, SLC22A16, SLC34A3, SLC3A1, SPTBN5, STAU2, STEAP1B, STRN4, TAS2R19, TCEAL4, TDP1, TEX22, TGM4, TMEM268, TP53, TTN, UGT2B10, USH2A, VAX2, VDAC1, ZC3H12B, ZFP28, ZKSCAN7, ZNF404, ZNF501, ZNF560, ZNF729, ZNF808
Column: NIHMS4215-supplement-10.xlsx-Supplementary_Table_3-Unnamed_4
Caption: copy number (45 DIPGs, Affymetrix SNP6.0) and expression data (35 DIPGs; Illumina HT-12 v4) (**Supplementary Table 1**)

Genes (98): ABCA12, ADGRA3, AKAP7, ANO3, ARHGEF4, ATRX, ATXN1, BTNL8, CA10, CASD1, CBL, CDC14A, CDKAL1, CDYL2, CHIT1, CLNK, CNOT2, COBLL1, COL4A6, COPG2, CORO2B, CSMD3, DDX1, DENND2C, DMD, DNAAF11, DNAAF4, DOCK4, DPH5, DYM, DYNC1I1, E2F3, ENAH, ETV6, EZR, FAIM, FAT4, FILIP1, FRMD4B, GMPR, GPHN, GRID2, IL1RAPL1, JMY, KCNH4, KCNMA1, KCNMB2, KDM5B, KISS1, KLHL12, LGI2, LGR6, LRP1B, LRR1, MAGI2, MCM10, MGAT4C, MLLT10, NAV2, NAV3, NCAM1, NFASC, NLGN1, NOL10, NVL, PCDH15, PCDH9, PCMT1, PGLYRP3, PHLPP2, PPARGC1A, PRKD1, PRUNE2, PTPRD, PTPRR, RAB5C, RAMP3, RANBP17, RBMS3, ROBO2, RPAP2, RUNDC3B, RYR3, SAMD12, SERGEF, SGCZ, SYT1, TCF4, TENM4, TFR2, TLL2, TPD52, TUB, ULK4, VSIR, WDR41, WRN, ZPR1
Column: NIHMS4215-supplement-10.xlsx-Supplementary_Table_7-Unnamed_5
Caption: copy number (45 DIPGs, Affymetrix SNP6.0) and expression data (35 DIPGs; Illumina HT-12 v4) (**Supplementary Table 1**)

Genes (117): ACTR6, ADGRG4, AKAP7, ALDH1A2, ANKS1B, ARHGEF4, ATP6V0D2, ATP8B4, BTNL8, CA10, CASD1, CBL, CDH23, CDKAL1, CFHR2, CLNK, CMC2, COL4A5, CORO2B, CSMD3, CSTF3, CYP2B6, CYRIB, DENND2C, DLG2, DMD, DNAAF2, DPH5, DYM, DYNC1I1, E2F3, ELAVL2, ENAH, ETV6, EZR, FAM107B, FBLN5, FILIP1, FRMD4B, GNPTAB, GRID2, GSDMC, HDAC9, IL1RAPL1, ITGAV, JMY, KCNH4, KCNMA1, KDM5B, KHDC1L, KIF9, KISS1, KLHL12, LEMD1, LGR6, LRP1B, LRR1, LRRIQ1, MAGI2, MAGT1, MCM10, MLLT10, MPDZ, NAV2, NAV3, NF1, NFASC, NLGN1, NOCT, NPSR1, NUP210L, NVL, ODAD2, PAWR, PCDH15, PCDH9, PCMT1, PHF20L1, PHLPP2, PIK3CB, PLEKHA7, PPFIA4, PRKD1, PRUNE2, PSMC6, PTPN14, PTPRD, RAMP3, RANBP17, RBMS3, RCN1, ROBO2, RPAP2, RYR3, SAMD12, SERINC5, SERPINI1, SGCD, SGCZ, SIK3, SOX13, STAT5B, SYCP3, SYT1, TCF4, TENM4, TFR2, TG, TM9SF3, TRHDE, TUB, ULK4, WDFY3, WRN, ZDHHC14, ZMAT4, ZPR1
Column: NIHMS4215-supplement-10.xlsx-Supplementary_Table_7-Unnamed_8
Caption: copy number (45 DIPGs, Affymetrix SNP6.0) and expression data (35 DIPGs; Illumina HT-12 v4) (**Supplementary Table 1**)

Paper: PMC3997489
